Gene lists read by software from the paper's tables and supplementary files (Rummagene). Names were converted to human gene symbols, whatever the organism studied; row order is not kept.

Genes (1652): AAAS, AAGAB, ABHD12, ABHD4, ABI1, ABITRAM, ABO, ABRA, ACAD10, ACAP2, ACOT2, ACOXL, ACP6, ACTBL2, ACTC1, ACTN1, ACTR1A, ACTR3, ACVR2B, ACY3, ACYP1, ADAM19, ADAM30, ADAMTSL3, ADARB2, ADCY6, ADCY9, ADD1, ADD2, ADGRE3, ADH4, ADIG, ADTRP, AFAP1L1, AFDN, AFG2B, AFTPH, AGBL1, AGPS, AGR2, AGR3, AHR, AJM1, AKAP11, AKAP5, AKR1E2, AKTIP, ALB, ALCAM, ALDH1A3, ALDH9A1, ALOX5, ALX1, AMDHD1, AMER2, ANAPC13, ANAPC16, ANGPT1, ANGPTL3, ANK3, ANKDD1B, ANKIB1, ANKRD34C, ANKRD45, ANKRD9, ANKS1A, ANKS1B, ANO4, AOX1, AP1AR, AP1G1, AP1S3, AP5S1, APAF1, APBB1IP, APC, APCS, APMAP, APOB, AQP11, AQP6, AQP7, AQP9, ARF5, ARFGEF1, ARHGAP15, ARHGAP5, ARHGEF12, ARHGEF28, ARL15, ARL4D, ARL5A, ARMC1, ARMC10, ARPP19, ARRDC4, ARSI, ARVCF, ASAP1, ASCC2, ASPHD2, ATAD1, ATF1, ATF3, ATF6B, ATF7IP2, ATP1B3, ATP2A1, ATP2A2, ATP2A3, ATP2B1, ATP5F1C, ATP5PB, ATP6V0A1, ATP6V1A, ATP6V1D, ATP6V1F, ATP6V1G1, ATRNL1, ATXN7L3B, AVPI1, B3GALT2, B4GALT1, B4GALT4, BACE2, BACH1, BAG3, BAIAP2, BARHL1, BASP1, BATF3, BAZ1A, BBIP1, BCAR1, BCAS4, BCHE, BEND7, BHLHA9, BICRAL, BLCAP, BLM, BLNK, BLOC1S6, BLTP1, BMP3, BMP4, BMP6, BNIP2, BNIP3, BOC, BOD1, BPGM, BPI, BPIFB1, BRAP, BRINP3, BRIP1, BRME1, BSPH1, BTBD18, BTBD7, BTC, BTN2A1, BUD31, C10orf88, C11orf24, C11orf96, C12orf42, C14orf119, C1GALT1, C1orf21, C2CD3, C2CD4D, C3orf80, C5orf58, C6orf141, C6orf163, C7orf33, CA3, CAAP1, CABCOCO1, CACNA1H, CACNA2D1, CADPS, CALCR, CALHM6, CALML3, CANT1, CAPN13, CASKIN2, CASQ1, CASQ2, CAV2, CAV3, CBFA2T3, CBX4, CCDC117, CCDC121, CCDC15, CCDC172, CCDC174, CCDC175, CCDC180, CCDC184, CCDC186, CCDC196, CCDC198, CCDC38, CCDC50, CCDC59, CCDC60, CCDC71L, CCDC88C, CCDC92, CCL13, CCL16, CCL2, CCNB2, CCNJL, CCNO, CCR1, CD163L1, CD200R1L, CD22, CD244, CD2AP, CD300A, CD53, CD84, CDC14B, CDC42EP3, CDC42EP4, CDCP2, CDK13, CDK14, CDK2AP1, CDKL1, CDON, CEACAM18, CEACAM6, CEACAM7, CEBPA, CECR2, CENPL, CEP112, CEP128, CEP152, CEP41, CEP43, CEP57L1, CEP63, CEP76, CER1, CETN3, CFAP184, CFAP206, CFHR5, CFL2, CGGBP1, CGNL1, CGRRF1, CHD6, CHD8, CHI3L2, CHLSN, CHMP3, CIAO2A, CIMIP6, CINP, CISD1, CLCA2, CLDN1, CLDN17, CLEC4F, CLINT1, CLK4, CLMB, CLRN1, CMSS1, CMTM5, CMTM7, CNBD1, CNKSR3, CNOT6L, CNTNAP4, CNTRL, CNTROB, COA1, COBL, COBLL1, COL1A2, COL22A1, COL27A1, COL5A1, COL5A2, COL6A3, COL6A6, COMMD2, COMMD3, COPG1, COPG2, COX8C, CPA4, CPB1, CPEB1, CPEB4, CPED1, CPLANE1, CPLX4, CPNE8, CPPED1, CPSF2, CR1L, CREM, CRH, CRIPT, CRYBA1, CRYBG1, CRYGN, CRYM, CSRNP3, CST2, CTDSP2, CTNNAL1, CTSE, CTSG, CUEDC1, CUL9, CXCR1, CXXC5, CYLC2, CYP1B1, CYP2B6, CYP4F11, CYP51A1, DAAM1, DAAM2, DAB2IP, DACT1, DAD1, DAO, DAP, DAPK2, DAPP1, DARS1, DARS2, DBH, DCAF5, DCAF6, DCDC2, DCN, DDHD1, DDIT4, DDR1, DDR2, DDX23, DDX4, DDX6, DEFB113, DEFB114, DEGS2, DENND11, DENND1B, DENND2B, DENND2D, DENND4A, DEPDC1B, DEPDC7, DIAPH1, DICER1, DIO3, DISP3, DIXDC1, DLL4, DMAP1, DMRT1, DMXL2, DNA2, DNAAF1, DNAJB1, DNAJB6, DNAJC1, DNAJC15, DNAJC2, DNAJC9, DNM3, DOCK8, DPF2, DPM3, DPRX, DPYS, DRC10, DRC11, DRD5, DRG2, DSTN, DTD2, DTNA, DTWD2, DTX1, DUSP1, DUSP14, DUXB, DYDC2, DYNC1LI1, DYNLT2, DYNLT2B, E2F3, E2F7, EBF1, ECT2, EDAR, EDEM1, EDEM2, EDIL3, EDN1, EED, EEFSEC, EEIG2, EFCAB9, EFNA4, EFNA5, EFR3A, EFS, EGFLAM, EGR2, EGR3, EHBP1L1, EHD4, EHF, EID1, EIF1B, EIF2S1, EIF3E, EIF3J, EIF3K, EIF4E, EIF4G2, EIF4H, ELAVL1, ELFN1, ELK4, ELP1, ELSPBP1, EMB, EMCN, EML4, EMX2, ENPP4, EOGT, EPB41L5, EPGN, EPHB3, ERCC3, ERH, ERICH5, ERLIN1, ERMP1, ESCO1, ESRRG, ETV1, ETV3L, EVI2B, EXOC6, F13B, FAABTP, FAH, FAHD1, FAIM2, FAM120A, FAM120AOS, FAM120B, FAM169A, FAM171B, FAM174B, FAM186A, FAM187A, FAM194C, FAM204A, FAM20A, FAM20B, FAM222B, FAM228A, FAM234A, FAM241A, FAM89B, FAP, FARS2, FASLG, FAU, FBLN5, FBN1, FBXL13, FBXO34, FBXO42, FCRL6, FEM1B, FEM1C, FGF4, FGF9, FGFBP2, FHIT, FIBCD1, FILIP1, FILIP1L, FIS1, FKBP14, FKBPL, FLG, FLNC, FN1, FNDC5, FNTB, FOS, FOXB1, FOXD1, FOXG1, FOXI1, FOXJ1, FOXN2, FOXN3, FOXP2, FRAT1, FREM1, FRMD4A, FRMPD1, FRZB, FSD2, FSIP2, FUBP3, FYN, FYTTD1, FZD1, FZD6, FZD7, GAB4, GALNT15, GALNT3, GALNT4, GAN, GAREM1, GATA4, GATM, GBA2, GCC1, GCH1, GCNT2, GDF6, GDF9, GDI2, GDPD5, GFRA1, GGCT, GIGYF2, GIN1, GJC3, GK2, GLCCI1, GLG1, GLP1R, GLRA1, GLRA3, GLT8D2, GLTP, GMCL1, GNA12, GNAI1, GNB4, GNG5, GOT1, GP5, GPATCH2, GPATCH2L, GPATCH8, GPHB5, GPHN, GPN1, GPR137C, GPR139, GPR141, GPR150, GPR32, GPR39, GPRIN1, GPSM2, GRAMD2A, GRAMD2B, GRIN2A, GRPEL2, GRXCR2, GSG1, GSTA4, GSTO2, GSTZ1, GSX1, GTF2A1, GTF2E1, GTPBP10, GUCA1C, GXYLT2, GYG1, GYPC, GYS2, HAGH, HAO2, HAP1, HAPSTR1, HAS2, HAUS2, HCFC2, HCLS1, HDGF, HEATR4, HEATR6, HELQ, HEPACAM2, HERC5, HES1, HEXA, HGFAC, HHLA2, HIF1A, HILPDA, HINT3, HIP1R, HLA-E, HLF, HMHB1, HMX2, HNF1B, HNMT, HOOK1, HOPX, HOXB13, HOXB2, HOXB5, HPSE, HPX, HS3ST5, HSDL1, HSPA9, HSPB8, HTR1F, HTR5A, IDH3A, IDI1, IER3IP1, IER5, IFNA14, IFNA8, IFT20, IFT43, IFT74, IGF1, IGFBP3, IGFBP4, IGFBP5, IGFL3, IGLL1, IGSF23, IKBIP, IL12B, IL17RD, IL1R1, IL21, IL22RA2, IL25, IL33, IL36G, IL36R, IL4, ILRUN, IMMP2L, IMPG2, INIP, INO80C, INSYN2A, INTS12, INTS14, INTU, IP6K1, IPMK, IPPK, IQCH, IQSEC1, IRF1, IRF2, IRGQ, IRX2, IRX6, ISCU, ISL1, ISLR, ISM2, ITGA2, ITGB1, ITGB3, ITPK1, IWS1, JADE2, JAKMIP2, JAZF1, JMY, JPH2, KANK1, KANSL1, KARS1, KAT2B, KATNAL1, KATNAL2, KBTBD2, KBTBD6, KCNA10, KCNAB1, KCNAB3, KCNC1, KCNC4, KCNF1, KCNG4, KCNH5, KCNJ1, KCNJ2, KCNV2, KCTD19, KCTD3, KDM4C, KDR, KHDC4, KIAA0232, KIAA1549, KICS2, KIF16B, KIF18A, KIF23, KIN, KIRREL1, KITLG, KLF10, KLF6, KLHDC10, KLHDC7A, KLHL25, KLHL29, KLK10, KLK11, KMT2A, KMT2E, KMT5C, KPLCE, KPNA2, KPNB1, KRCC1, KRIT1, KRT6B, KSR2, L3MBTL1, LAMB1, LAMB3, LARGE1, LARP1, LARP4, LCE2D, LCE4A, LDB1, LECT2, LEMD2, LGALS3, LGALSL, LGR5, LHFPL7, LIPN, LIX1, LLGL2, LMOD2, LNP1, LPAR1, LRCH1, LRP2, LRRC17, LRRC36, LRRC3B, LRRC57, LRRC70, LRRC8B, LRRCC1, LRRFIP2, LRRN1, LRTOMT, LSM14A, LSMEM1, LTAP1, LURAP1L, LY6H, LYRM4, LYSMD1, M1AP, MAB21L1, MAB21L2, MAB21L3, MACIR, MAGI3, MAL, MAML3, MAN1A2, MAN2A1, MAP1B, MAP3K10, MAP3K14, MAP4K1, MAPK14, MAPK6, MAPK8, MAPK9, MAPKAPK2, MAPT, MARK2, MARK3, MAS1, MAT1A, MBIP, MBNL2, MBOAT1, MBTD1, MCIDAS, MCL1, MCMDC2, MCU, MDH1, ME2, MED10, MED20, MED21, MED30, MED6, MEGF10, MEGF11, MEGF8, MEGF9, MELTF, METTL25, MFSD1, MGAT4A, MGAT4D, MGME1, MIDEAS, MIER3, MINAR1, MIP, MLANA, MLLT3, MMAA, MMP15, MMP16, MMP21, MOCS2, MPC2, MPO, MPPED2, MPRIP, MPZL1, MRAS, MRPL13, MRPL24, MRPL49, MRPS16, MRPS18A, MRPS18C, MRPS27, MRTFA, MS4A1, MS4A3, MSL1, MSMP, MSRB3, MTAP, MTBP, MTERF2, MTFR1, MTIF3, MUC21, MUCL1, MVB12B, MX1, MYF6, MYH11, MYL12B, MYLIP, MYLK3, MYO18A, MYO5C, MYPN, NAA50, NAB1, NABP1, NAPEPLD, NAT10, NCAPG2, NCBP1, NDE1, NDRG1, NDUFB1, NDUFS4, NEBL, NEDD1, NEK6, NEK7, NELL2, NEU3, NEURL3, NFAT5, NFE2, NFIB, NFKBIA, NFS1, NFU1, NHLRC2, NHP2, NIN, NKD2, NKX2-4, NKX6-1, NLK, NMB, NMD3, NME9, NNAT, NNT, NOA1, NOAZFP, NOC3L, NOG, NOS1, NOVA1, NPFF, NPRL2, NR1D1, NR2C2, NRAS, NRBP2, NTSR1, NUAK2, NUFIP2, NUP107, NUP37, NUP43, OC90, ODAD2, OGFRL1, ONECUT1, OR10H5, OR1L1, OR2C1, OR2J3, OR51B2, OR56A1, OR6B1, OR6K2, OR9A2, ORMDL2, OSBPL11, OSGIN2, OSR2, OSTM1, OTUD7B, OTX2, OXCT1, P2RX4, P2RY1, P2RY14, P4HA2, PA2G4, PADI3, PAIP2, PAK4, PALLD, PALM2AKAP2, PAPLN, PAPOLA, PAQR9, PARP6, PARPBP, PAWR, PAX1, PAX6, PAX9, PBX1, PBX3, PCBP1, PCDH1, PCDH10, PCIF1, PCK1, PCMT1, PDAP1, PDCD10, PDCD4, PDE1C, PDE4C, PDE4D, PDE8B, PDGFRB, PDK1, PDLIM5, PDS5B, PEA15, PECAM1, PEG10, PEX1, PEX2, PEX26, PFDN1, PGR, PGS1, PHF19, PHKG2, PHLDA1, PHPT1, PHTF1, PI4KA, PIGF, PIK3C2A, PILRA, PIM1, PIRT, PJVK, PKIA, PKP1, PLA2G2A, PLA2G4E, PLAA, PLAAT1, PLAC9, PLBD2, PLCL2, PLEKHA7, PLEKHF2, PLEKHG1, PLEKHG7, PLEKHS1, PLIN2, PLSCR3, PM20D1, PM20D2, PNLIPRP1, PNLIPRP3, PNN, PNPLA1, PNPLA8, PNPT1, POC1B, POGLUT3, POLR1E, POLR2B, POMT2, PON3, POP1, POP5, POT1, POU2F2, PPA1, PPARGC1B, PPFIA1, PPIC, PPIG, PPIL6, PPIP5K2, PPM1J, PPME1, PPP1CB, PPP1R17, PPP1R3C, PPP1R3G, PPP2CA, PPP2R5C, PPP2R5E, PPP3CB, PPP4R1, PRAC1, PRAC2, PRDM4, PRDM6, PRDX6, PRIM2, PRKAG2, PRKAR2B, PRKCQ, PRKRA, PRLHR, PRMT6, PRMT8, PROM1, PROM2, PROX2, PRPF18, PRRC2B, PRSS23, PRSS35, PRTG, PSMA3, PSMB4, PSMC2, PTCH2, PTGDR2, PTGER2, PTGS2, PTMA, PTP4A1, PTPN1, PTPN12, PTPN21, PTPN4, PTPN9, PTPRB, PTPRC, PTPRF, PTPRJ, PTPRN2, PTPRZ1, PTRH1, PTTG2, PURA, PWP2, PYDC5, PYGL, PYROXD1, RAB11A, RAB11FIP2, RAB21, RAB22A, RAB23, RAB27A, RAB2A, RAB35, RAB3GAP1, RAB44, RAB6B, RAB7A, RAB8A, RABEP1, RABGAP1L, RAD50, RAD51, RAE1, RAI1, RAI14, RALBP1, RALGAPA2, RALY, RAMAC, RANBP9, RAP1A, RAPSN, RARS1, RASGRF2, RASGRP1, RAVER2, RBBP6, RBBP9, RBFOX2, RBM12B, RBM14, RBM17, RBM25, RBM33, RBM34, RBM48, RBPMS2, RC3H2, RCBTB1, RDH14, REEP3, REN, REPS1, RETREG1, RFX3, RGCC, RGP1, RGS13, RGS18, RGS6, RHAG, RHOBTB1, RHOBTB3, RHOC, RHOG, RHOU, RIC8B, RIDA, RIMBP2, RIMS3, RMDN2, RNASE11, RNASE12, RNASE13, RNASE7, RNASEL, RNF111, RNF130, RNF168, RNF169, RNF19A, RNF2, RNF217, RNF34, RNF38, RNF6, ROCK2, ROMO1, ROR2, RPL39L, RPS3A, RPS6KA5, RPS6KB1, RSPH4A, RSPO2, RSRC1, RTL1, RTN1, RUNDC3B, RUSC2, RUVBL1, RWDD4, RXFP4, RYK, SALL4, SAMD15, SAMD7, SAMTOR, SAP18, SARNP, SART3, SATB1, SAV1, SCD, SCFD1, SCGB1D2, SCGB2B2, SCIMP, SCN10A, SCN1B, SCNM1, SCNN1G, SCYL3, SDC4, SDK2, SEC22B, SEC23B, SELENOP, SELENOS, SEMA3C, SEMA3E, SEPTIN11, SEPTIN7, SERPINA3, SERPINA9, SERPINI1, SERPINI2, SERTAD2, SETD7, SETX, SEZ6L, SFTPA2, SGK3, SH2B2, SH3BP5, SHCBP1L, SHISA9, SHISAL2B, SHTN1, SIAH2, SIGLECL1, SIN3B, SKAP2, SKIL, SLAMF6, SLC12A1, SLC13A1, SLC13A3, SLC13A4, SLC1A1, SLC1A4, SLC1A5, SLC20A1, SLC22A9, SLC24A1, SLC25A24, SLC25A52, SLC26A2, SLC26A7, SLC26A8, SLC27A6, SLC29A3, SLC2A2, SLC2A6, SLC30A3, SLC30A8, SLC33A1, SLC35B1, SLC35G1, SLC39A10, SLC39A9, SLC40A1, SLC45A1, SLC46A2, SLC49A4, SLC50A1, SLC6A15, SLC6A16, SLC7A14, SLC9A2, SLC9B2, SLC9D1, SLCO6A1, SLIT1, SLIT3, SLMAP, SLX4, SMAD2, SMAD4, SMAD7, SMARCE1, SMC2, SMCO1, SMG5, SMPD1, SMPD2, SNAP29, SNRPE, SNRPF, SNUPN, SNX1, SNX10, SNX2, SNX5, SNX8, SOAT1, SOBP, SOCS1, SOCS2, SORD, SOS2, SOST, SOWAHA, SOX13, SOX7, SPATA1, SPATA16, SPATA17, SPATA31F3, SPATA7, SPATS2, SPICE1, SPPL2A, SPTAN1, SPTLC2, SRP19, SRSF1, SRSF8, SS18, SSBP2, SST, SSX2IP, STAMBPL1, STARD4, STAT6, STC2, STEAP4, STK10, STMP1, STN1, STON2, STRADA, STRADB, STRAP, STRIP2, STRIT1, STX16, STX17, STX19, STYX, SUCO, SUFU, SULF1, SULT1C2, SULT6B1, SUN1, SUPT4H1, SUSD5, SV2C, SYBU, SYNE1, SYNE2, SYT12, SYT16, SYT17, TAC1, TACC2, TACR3, TACSTD2, TADA2B, TAF11, TAF2, TAF3, TAFA3, TAGLN2, TANGO2, TAOK2, TARP, TARS3, TASOR2, TAT, TAX1BP1, TBC1D2, TBC1D21, TBC1D7-LOC100130357, TBC1D8, TBCA, TBCC, TBX4, TCF24, TCL1B, TCP11, TDRD1, TECPR2, TEKT3, TENM4, TENT5A, TERF2IP, TGFB3, TGM2, TGM5, THEM4, THEM5, THOC5, TIAM2, TICRR, TIFAB, TIMELESS, TIPE2, TIPE3, TJP2, TKTL2, TLE3, TLX1, TM4SF1, TM4SF19, TM7SF2, TMBIM4, TMC6, TMC8, TMCC1, TMED4, TMED8, TMEM100, TMEM106C, TMEM115, TMEM151A, TMEM176A, TMEM176B, TMEM204, TMEM233, TMEM237, TMEM248, TMEM260, TMEM38B, TMEM45A, TMEM63C, TMEM79, TMEM9, TMF1, TMPRSS2, TNFAIP1, TNFRSF11B, TNIK, TNIP1, TNR, TNRC18, TOB1, TOMM20L, TP63, TPCN1, TPMT, TPRG1, TRAF1, TRAF5, TRAPPC1, TRAPPC11, TRAPPC6B, TREML2, TRERF1, TRIM24, TRIM36, TRIM4, TRIM55, TRIM59, TRIQK, TRMO, TRPC6, TRUB1, TSEN15, TSEN54, TSG101, TSHR, TSLP, TSPAN12, TSPAN14, TSPEAR, TSPYL6, TSTD2, TTBK2, TTC16, TTC21A, TTC39C, TTC8, TTC9, TTK, TTN, TUBAL3, TUBD1, TVP23A, TXNDC16, TXNDC17, TYMS, UAP1, UBAP1L, UBAP2L, UBC, UBE2F, UBE2H, UBE2Q1, UBE2Q2, UBE2W, UBE4A, UBL3, UBL7, UBXN7, UCK2, UCP2, UGT3A1, UMODL1, UNC79, UQCC2, UQCRQ, USF3, USP12, USP24, USP3, USP31, USP54, USP6NL, UTP18, UTS2B, VANGL1, VAPB, VAT1L, VEGFC, VN1R3, VPS50, VRK3, VSIR, VSX2, VTCN1, VWA8, WASHC3, WBP4, WDFY3, WDPCP, WDR37, WDR73, WDR77, WEE2, WHAMM, WNT2, WNT7A, WSB1, WSCD2, WT1, WWTR1, XAF1, XIRP1, XRCC2, XRCC3, XRN2, YAP1, YIF1A, YKT6, YTHDC1, YWHAZ, ZBED8L, ZBTB14, ZBTB20, ZBTB38, ZBTB39, ZBTB40, ZBTB43, ZC2HC1C, ZC3H14, ZC3H4, ZC3HAV1, ZCCHC10, ZCRB1, ZDHHC13, ZFHX3, ZFP62, ZFYVE21, ZHX2, ZMAT4, ZMIZ1, ZMYND19, ZNF10, ZNF106, ZNF148, ZNF16, ZNF165, ZNF19, ZNF285, ZNF292, ZNF302, ZNF337, ZNF33B, ZNF397, ZNF428, ZNF433, ZNF473, ZNF485, ZNF491, ZNF500, ZNF506, ZNF536, ZNF544, ZNF576, ZNF607, ZNF608, ZNF654, ZNF655, ZNF664, ZNF664-RFLNA, ZNF689, ZNF703, ZNF706, ZNF783, ZNF793, ZNF804B, ZNF888, ZNF891, ZNF90, ZNFX1, ZNHIT2, ZNRD2, ZNRF1, ZNRF3, ZP1
Column: 13148_2021_1167_MOESM3_ESM.xlsx-MCF7_3D-gene
Caption: Next, we wanted to examine **3**  Additional file 3. Supplemental excel file for listing strengthened loop genes in MCF7_2D, MCF7_3D, MCF7TR_2D and MCF7TR_3D

Genes (1547): A2ML1, AAMP, AANAT, ABCB11, ABCC3, ABHD2, ABI3BP, ABL1, ABLIM1, ABLIM3, ACER3, ACMSD, ACOT12, ACP1, ACP3, ACSM1, ACVR1, ADAM17, ADAMTS12, ADAMTS2, ADAMTS9, ADCY5, ADD3, ADGRE2, ADGRF4, ADGRF5, ADGRG3, ADRB2, AEN, AFF1, AFP, AGTR1, AGXT2, AK7, AKAP1, AKAP13, AKAP6, AKNAD1, AKR1B10, AKR1B15, ALDH1A2, ALDH3B2, ALDH8A1, ALG11, ALKAL2, ALKBH1, ALLC, ALOX5AP, ALPK3, AMOTL2, ANG, ANKEF1, ANKH, ANKRD28, ANKRD34B, ANKRD46, ANKS4B, ANP32A, ANP32B, ANTXR2, ANXA3, ANXA5, AOPEP, AP2B1, APCDD1, APEX1, APH1A, API5, APOL2, APPBP2, AQP1, AQP2, AQP4, AQP5, ARB2A, AREL1, ARFGEF2, ARHGAP10, ARHGEF10, ARHGEF17, ARHGEF26, ARHGEF4, ARID4A, ARID5A, ARIH1, ARL8B, ARRDC3, ASAP2, ASB13, ASB4, ASGR2, ASXL2, ASZ1, ATAD2B, ATF7, ATG16L1, ATG16L2, ATG7, ATL2, ATMIN, ATOSA, ATP11B, ATP12A, ATP13A5, ATP1A1, ATP2C2, ATP6V1B1, ATP6V1E2, ATP6V1G3, ATP7B, ATP8A1, ATPAF1, ATPAF2, ATRIP, ATXN1L, ATXN7, ATXN7L1, AURKA, AVPR1B, AZIN1, B3GALNT1, B3GALT5, B4GALNT2, BAALC, BAG4, BAHCC1, BATF, BAZ2A, BCAS1, BCAS2, BCL2A1, BCL2L1, BCL2L10, BCL2L2, BCL9, BDH1, BDKRB1, BDKRB2, BEND4, BEST3, BHLHE40, BICD1, BIN1, BMAL1, BMP10, BMPER, BMPR1B, BMPR2, BNC1, BNIP3L, BPIFB2, BRAF, BRF1, BST1, BTAF1, BTBD6, BTD, BTG4, BTNL3, BTRC, BUB1B-PAK6, BUB3, BZW2, C1QTNF1, C1QTNF9, C1orf210, C1orf54, C1orf56, C2CD2, C2orf42, C3AR1, C3orf49, C3orf70, C3orf85, C4orf51, C4orf54, C6orf132, C8orf76, C9, CA14, CA4, CABLES1, CABYR, CACNA2D2, CACNG4, CACNG5, CALCOCO1, CALM1, CALU, CAMK2A, CAMK2D, CAPN7, CAPZA1, CAPZA2, CASD1, CASP2, CASR, CASZ1, CATSPER3, CATSPERB, CBX1, CBY2, CCDC122, CCDC148, CCDC182, CCDC25, CCDC34, CCDC40, CCDC68, CCDC70, CCDC85C, CCL18, CCM2, CCNE2, CCNG2, CCNI, CCNL1, CCNT1, CD1B, CD207, CD300E, CD34, CD44, CD48, CD55, CD69, CDADC1, CDC23, CDC42EP2, CDC42SE1, CDCA2, CDH24, CDH26, CDH4, CDIPT, CDK5R2, CDK5RAP3, CDK6, CDX2, CDYL, CELF3, CELSR2, CEP135, CEP15, CEP290, CEP72, CERKL, CERS5, CFAP276, CFAP54, CGN, CHCHD4, CHD1, CHD1L, CHIA, CHIC2, CHKA, CHRNB3, CHRNB4, CHST2, CHSY1, CIB2, CIB4, CILK1, CILP, CIMIP1, CIMIP2C, CIROP, CLCA4, CLDN12, CLDN5, CLEC14A, CLEC9A, CLOCK, CLTCL1, CMBL, CMIP, CMPK2, CMTR1, CNGA3, CNIH3, CNNM4, CNOT2, CNPY1, CNTN1, COCH, COG6, COL1A1, COLEC11, COLGALT2, COLQ, COQ2, COQ3, CORO1C, COX7A2L, CP, CPA2, CPA3, CPB2, CPE, CPLX1, CPNE5, CRACR2A, CRCT1, CRIP3, CRISP1, CRISP2, CRISPLD2, CRY1, CRYAA, CSAD, CSF2RB, CSGALNACT1, CSNK1A1L, CSNK1D, CSNK1E, CSNK1G3, CSRP3, CST4, CST5, CST8, CSTF1, CTBS, CTHRC1, CTSV, CUBN, CX3CR1, CXCL14, CXCL2, CXCL3, CXCR2, CXCR4, CYB5R1, CYP19A1, CYP24A1, CYP27C1, CYP3A4, CYP3A7-CYP3A51P, CYRIA, CYRIB, CYSTM1, DAP3, DAPL1, DAZAP2, DCDC2C, DCLK2, DCP1B, DCUN1D3, DDC, DDX24, DDX31, DDX46, DDX59, DEFA4, DENND2C, DENND4B, DGAT2, DGKG, DGKH, DGKI, DHFR2, DHODH, DHRS13, DIDO1, DLG1, DLG2, DLK1, DMAC2, DMAC2L, DMTF1, DMXL1, DNAJC14, DNAJC7, DNMBP, DOCK2, DOK7, DORIP1, DPCD, DPF3, DPH3, DPP4, DRAM2, DRC1, DSC2, DSCAM, DSG2, DST, DSTYK, DTNB, DYNC1I1, DYNC1I2, DYRK2, DYRK3, E2F2, EAF2, EBF2, ECHDC1, EDRF1, EEF1A1, EFCAB13, EFEMP1, EFR3B, EGLN3, EIF1, EIF2AK3, EIF2B4, EIF4EBP1, ELAPOR1, ELAPOR2, ELF5, ELK3, ELOC, ELOVL2, ELOVL4, EMC3, EMID1, EML6, EMSY, EN2, ENAH, ENAM, ENO4, ENOX1, ENSA, ENTHD1, EPB41L4A, EPB42, ERBIN, ERICH4, ERICH6, ERP27, ESCO2, ESD, ESM1, ETNK2, ETV3, EXPH5, EXTL3, F13A1, FABP12, FABP6, FABP9, FAM114A2, FAM131B, FAM163A, FAM170A, FAM180B, FAM184B, FAM234B, FAM91A1, FANCI, FAT2, FBXO11, FBXO22, FBXO30, FBXO43, FBXO45, FBXO7, FBXO9, FBXW4, FCAMR, FCF1, FCHSD2, FDXR, FER1L6, FGD4, FGF12, FGF2, FGL1, FHOD1, FKBP4, FLG2, FLOT2, FLT3, FMNL3, FNDC7, FOXA1, FOXA2, FOXC2, FOXE1, FOXK2, FREM2, FRK, FRMD6, FRS2, FSHR, FYCO1, GAB2, GAL, GAL3ST3, GALNT16, GALNT7, GARIN2, GAS2L3, GATAD1, GATAD2B, GDF3, GEM, GFI1, GFM2, GFOD2, GGA2, GHSR, GID4, GID8, GIMAP4, GJA8, GJB6, GLCE, GLDN, GLP2R, GLRX5, GLS, GMPPA, GNAI2, GNAI3, GNB5, GNE, GNPDA1, GOLGB1, GON7, GPATCH11, GPCPD1, GPR135, GPR142, GPR146, GPR155, GPR160, GPR183, GPR22, GPR25, GPR26, GPR33, GPR61, GPR87, GPRIN3, GPX6, GRAP2, GREM1, GRHL2, GRIN2C, GRIP1, GRM3, GRM6, GRPEL1, GSE1, GSG1L2, GSK3B, GTF2F2, GTF3A, GTF3C1, GTF3C4, GUCA2A, GUCY1A1, GZMA, GZMK, H1-7, H2BC12L, H3-4, HABP4, HACD2, HACL1, HAL, HAX1, HBA1, HBA2, HBEGF, HBQ1, HBS1L, HCN4, HDAC7, HDDC3, HEATR5B, HECA, HEG1, HELB, HELLS, HELZ, HERC6, HEXIM1, HGF, HHIPL1, HINT2, HIPK2, HIVEP1, HK3, HLA-DMA, HMBOX1, HNRNPA0, HNRNPK, HOATZ, HOMER1, HOMER2, HOXD4, HPCAL1, HRH1, HS6ST1, HSD11B1, HSD17B2, HSD17B3, HSD3B1, HSF2, HTR2A, HTR2B, HTT, HUS1B, IARS1, IBSP, ICOSLG, IFFO1, IFFO2, IFI27L1, IFI27L2, IFRD1, IFT88, IFTAP, IGF1R, IGF2BP2, IGFBP2, IGFL2, IGSF3, IGSF9, IL13, IL17A, IL1B, IL1RAP, IL22RA1, IL6R, IL7R, IL9, ILDR2, ILF2, IMP3, INAVA, INKA2, INO80D, INSC, INSRR, INTS15, INTS6, INTS8, INTS9, IPCEF1, IPO9, IQCK, IQGAP3, IRF5, IRF8, IRGM, ISCA2, ISG20L2, ISM1, IST1, ITPR1, ITPRIP, ITPRIPL2, JAKMIP1, JDP2, KANSL2, KATNIP, KBTBD4, KCNA3, KCNB1, KCND3, KCNG1, KCNH8, KCNJ15, KCNJ8, KCNK2, KCNMB3, KCNN4, KCNS1, KCNS2, KCNT2, KCNV1, KCTD9, KHDRBS1, KIAA0319, KIAA0825, KIAA1755, KIAA2012, KIF13B, KIF14, KIF3C, KIF6, KIFBP, KLHDC1, KLHDC3, KLHDC8A, KLHL14, KLHL28, KLHL6, KLHL8, KPNA3, KPNA4, KRAS, KRT222, KRT75, KRT86, KSR1, LAMA5, LAMP5, LAPTM4B, LARP6, LATS2, LCE2A, LCE3D, LCE3E, LCE5A, LCE6A, LCMT1, LEAP2, LEMD1, LEMD3, LETM1, LGALS7, LGI2, LGMN, LGR4, LHCGR, LIFR, LIMK2, LIMS1, LIPM, LKAAEAR1, LMAN1L, LMBRD2, LMTK2, LMX1A, LNPEP, LNX2, LOC102724652, LONRF2, LOXHD1, LOXL1, LPIN3, LPO, LRFN5, LRP12, LRP5, LRRC10B, LRRC18, LRRC34, LRRC4C, LRRTM2, LSM1, LSM10, LSM3, LSM6, LTBP1, LYG2, LYPLAL1, LYRM1, LZTFL1, MAEL, MAGOHB, MAN1C1, MAN2B2, MANSC4, MAP2K4, MAP2K6, MAP3K3, MAP3K7, MAP4K4, MAP6, MAPK10, MAPKBP1, MARCHF3, MAS1L, MAST4, MATN3, MBLAC2, MBOAT2, MC3R, MCC, MCF2L2, MCM3, MCM8, MCTP1, MDFI, MDGA2, MDK, MDM2, ME3, MEA1, MECOM, MED23, MED28, MEF2D, MEST, MET, METAP2, METTL25B, MEX3B, MFAP3, MFGE8, MFHAS1, MFSD2A, MFSD2B, MIA3, MICAL3, MIMS2, MIPOL1, MISFA, MKS1, MLEC, MLLT11, MLN, MMP19, MOK, MOXD1, MPHOSPH8, MPP4, MR1, MRC2, MRGPRX1, MRPS25, MRPS9, MRTFB, MS4A15, MS4A18, MS4A7, MSANTD3-TMEFF1, MSGN1, MSI2, MTERF3, MTHFD2, MTHFSD, MTMR6, MTSS1, MTUS1, MTX3, MUC7, MUTYH, MXD1, MXRA7, MYBL2, MYBPC3, MYCN, MYF5, MYH4, MYL4, MYLK2, MYO1B, MYOD1, MYOZ2, MYRIP, MYT1, N4BP2L2, NACA2, NADK2, NAF1, NANP, NAT1, NAT2, NAV1, NBEA, NBEAL1, NCALD, NCBP3, NCK1, NCKAP5L, NCOA3, NDST1, NDUFAF6, NECAB1, NEFL, NEIL2, NEK9, NEURL1B, NFE2L2, NFKB1, NFYC, NGEF, NGLY1, NHLH2, NHLRC1, NIBAN1, NICOL1, NIM1K, NKD1, NKX2-1, NKX2-8, NOPCHAP1, NOS2, NOSTRIN, NPC1, NPC2, NPHS2, NPR1, NPSR1, NPY4R, NPY4R2, NR1H4, NR2F1, NR5A2, NRCAM, NRG2, NRG4, NSA2, NSG2, NSMCE2, NSUN3, NSUN7, NTMT2, NTSR2, NUBPL, NUCKS1, NUDT17, NUDT7, NUMA1, NUP155, NXPE3, ODF1, ODR4, OGA, OLIG3, OPRL1, OR10AC1, OR10AD1, OR10C1, OR11A1, OR14J1, OR2B6, OR2Y1, OR4K17, OR8S1, OSBPL3, OSGEP, OSGIN1, OSMR, OTOG, OVGP1, OXNAD1, OXSM, P2RY13, PAFAH2, PAIP1, PALS1, PAQR5, PARD6B, PARP12, PARP4, PAX7, PAXIP1, PCCB, PCDHAC2, PCDHGC4, PCDHGC5, PCF11, PCNX4, PCP4, PCSK1, PDCD7, PDE1B, PDIA6, PDLIM4, PEDS1, PELI1, PF4V1, PHF10, PHF11, PHF2, PHF20, PHF21B, PHF3, PHIP, PHLPP2, PHOSPHO1, PHOX2A, PI4K2B, PI4KB, PICK1, PIK3C2B, PIK3C2G, PIK3R1, PIP4P1, PKP2, PLAGL1, PLAGL2, PLAUR, PLCB4, PLCH1, PLD1, PLEKHA6, PLEKHD1, PLEKHO1, PLSCR4, PLXNA4, PMCH, PML, PNKD, PNRC1, POFUT1, POGK, POGLUT1, POLE2, POLE4, POLH, POLR1D, POLR2K, POLR3E, POLR3G, PON1, POU3F3, POU5F2, PPID, PPM1K, PPP1R36, PPP1R3A, PPP1R3B, PPP1R3D, PPP1R3E, PPP1R8, PPP2CB, PPP2R1B, PPP2R2B, PPP4R3A, PPP6R3, PRAG1, PRCC, PRDM15, PRDM7, PRG4, PRICKLE1, PRICKLE2, PRIM1, PRKAB2, PRKCH, PRKD1, PRKD3, PRKG2, PRLR, PROKR2, PRPSAP1, PRRC2C, PRRX1, PRSS16, PSAT1, PSCA, PSMB9, PSMD6, PSME3IP1, PTDSS1, PTGIS, PTGR2, PTPRA, PTPRE, PTPRR, PTRH2, PTX3, PUM2, PWP1, PXN, QPCT, QRSL1, QTGAL, RAB30, RAB3C, RAB3GAP2, RAB8B, RAD51AP2, RAD51C, RANBP1, RANBP10, RAPGEF5, RARB, RARRES1, RASA1, RASGEF1C, RASGRF1, RASSF3, RBBP4, RBBP5, RBBP8, RBM15, RBM22, RBMS2, RBPJ, RCN2, RDX, REC114, RECQL5, RELL1, RERG, RESF1, RESP18, REV3L, RFC3, RFPL1, RFPL4B, RFX2, RFX4, RFX5, RFX7, RGS19, RGS2, RGS22, RGS5, RGS8, RGSL1, RHBDD2, RHEB, RHOD, RHOQ, RIIAD1, RIMS4, RIN3, RIPK4, RMI1, RNASE1, RNASE10, RNASE2, RNASE4, RNASE9, RND1, RNF139, RNF144A, RNF180, RNF213, RORC, RPAIN, RPAP3, RPL10L, RPL21, RPL32, RPL35A, RPLP1, RPS13, RRAGD, RRAS2, RRM2, RRM2B, RSAD2, RSBN1L, RSPH1, RTCB, RTF2, RUBCNL, S100A10, S100A8, SACK1A, SAMD4A, SART1, SAYSD1, SCARA3, SCGB1D4, SCGB2A1, SCLT1, SCN2A, SCN5A, SCN8A, SCNN1B, SCOC, SCUBE3, SDC2, SDF2, SDK1, SDR42E1, SEC24D, SEC31B, SECISBP2L, SECTM1, SEH1L, SELENBP1, SEMA7A, SEMG2, SERPINA1, SERPINA2, SERPINA5, SERPINC1, SERPINE1, SERPINE3, SESN1, SETD5, SF3B2, SFRP2, SFRP5, SGMS2, SH2D1B, SH2D4A, SH3D19, SH3PXD2A, SH3YL1, SHB, SIKE1, SIN3A, SIRT4, SIX2, SIX4, SKOR1, SKP2, SLAMF9, SLC10A6, SLC13A5, SLC15A2, SLC16A10, SLC16A6, SLC17A2, SLC17A8, SLC20A2, SLC22A13, SLC22A4, SLC23A2, SLC25A28, SLC25A3, SLC25A48, SLC26A3, SLC26A9, SLC2A1, SLC2A13, SLC30A9, SLC35G5, SLC36A1, SLC36A3, SLC37A1, SLC38A1, SLC38A4, SLC38A6, SLC39A3, SLC41A1, SLC41A2, SLC45A4, SLC4A4, SLC5A1, SLC5A8, SLC60A2, SLC6A11, SLC6A18, SLC6A20, SLC6A3, SLC6A6, SLC7A11, SLC7A5, SLC7A8, SLC9A5, SLC9A8, SLC9C2, SLF1, SMAD3, SMCP, SMIM15, SMIM2, SMIM23, SMIM35, SMTN, SMURF1, SNRNP48, SNRPB2, SNTB1, SNTB2, SNX11, SNX16, SNX17, SNX3, SNX31, SNX33, SNX4, SOAT2, SOCS4, SOCS5, SOD3, SOHLH2, SORCS2, SOS1, SOWAHB, SOX11, SOX8, SPAG1, SPAG8, SPAG9, SPARCL1, SPATA31H1, SPDEF, SPG21, SPMIP11, SPOCK2, SPON2, SPPL3, SPR, SPRR2G, SPRY4, SPTB, SPTSSA, SPTSSB, SRCAP, SRGAP3, SRPK2, SRR, SRRM1, SRSF3, SSTR4, ST6GAL1, ST6GALNAC1, ST7L, STAC2, STARD13, STAT5A, STAT5B, STAU1, STEAP2, STK32B, STK38, STK38L, STK39, STOM, STOML1, STON1, STON1-GTF2A1L, STPG2, STPG4, STRA6, STX11, STX6, STX7, SULF2, SUN5, SUPT6H, SVOPL, SYK, SYN2, SYNJ1, SYNPO, SYNPR, SYNRG, SYT1, SYT10, SYT15, SYT2, TAB2, TAC4, TAF8, TANK, TAP1, TARS1, TARS2, TAS2R1, TAS2R46, TAS2R8, TAS2R9, TBC1D14, TBK1, TBX19, TBX20, TBXAS1, TC2N, TCP11L2, TDRD15, TDRD9, TENT4A, TESC, TESMIN, TESPA1, TET3, TEX14, TEX15, TEX26, TEX38, TEX47, TEX51, TEX9, TFAP2C, TFRC, TGFA, TGFB2, THBS1, THBS4, THEMIS, THOC7, THRAP3, THUMPD2, TLE1, TLL1, TLN2, TLR1, TM2D2, TM4SF4, TM9SF2, TM9SF4, TMC3, TMCC3, TMED10, TMED3, TMEM11, TMEM120A, TMEM131, TMEM139, TMEM140, TMEM150C, TMEM154, TMEM167A, TMEM168, TMEM170A, TMEM174, TMEM200A, TMEM213, TMEM218, TMEM229B, TMEM263, TMEM266, TMEM43, TMEM64, TMEM65, TMEM70, TMIGD1, TMOD1, TMPRSS12, TMSB10, TMTC3, TNFAIP3, TNFRSF21, TNFSF15, TNPO3, TNS1, TNS4, TOE1, TOGARAM1, TOMM70, TOP1, TOP2A, TOP2B, TOR1AIP2, TOX2, TOX3, TP53I3, TP53INP1, TPD52L2, TPM1, TPRA1, TRAF3, TRAIP, TRAPPC10, TREML1, TRHR, TRIM14, TRIM2, TRIM25, TRIM27, TRMT2A, TRMT5, TRMT6, TRMT9B, TSBP1, TSKU, TSLIG1, TSNAXIP1, TSPAN13, TSPAN2, TSPAN3, TSPAN5, TSPAN9, TSPYL5, TTC32, TTC6, TTR, TUBA1B, TUBB1, TUBB2A, TUBB6, TUFT1, TUSC3, TWF2, TXK, TXNDC5, TXNRD1, U2AF1, UACA, UBALD1, UBE2E1, UBE2E2, UBE2O, UBE2QL1, UBLCP1, UBR2, UBXN8, UGT3A2, UNC13C, UNC45A, UPP1, UQCC1, UQCR10, URB1, USH1C, USH2A, USP32, USP37, UTP14C, VEGFA, VIP, VIRMA, VMP1, VPS35L, VRK1, VWA3A, VWC2L, WASHC5, WASL, WBP1L, WDFY2, WDHD1, WDR20, WDR26, WDR5B, WFDC8, WNK2, WNT4, WRNIP1, XKR6, XKR7, XPO5, XRCC4, YBX1, YIPF4, YLPM1, YPEL2, YY1, YY1AP1, ZBTB21, ZBTB37, ZBTB8B, ZDHHC7, ZFYVE1, ZHX3, ZKSCAN8, ZMAT5, ZMYND8, ZNF205, ZNF250, ZNF281, ZNF284, ZNF318, ZNF366, ZNF507, ZNF532, ZNF572, ZNF641, ZNF688, ZNF697, ZNF704, ZNF707, ZNF721, ZNF740, ZNF785, ZP2, ZSCAN10, ZSCAN30, ZSCAN9
Column: 13148_2021_1167_MOESM3_ESM.xlsx-MCF7TR_3D-gene
Caption: Next, we wanted to examine **3**  Additional file 3. Supplemental excel file for listing strengthened loop genes in MCF7_2D, MCF7_3D, MCF7TR_2D and MCF7TR_3D

Paper: PMC8447690 (part 1 of 2)
